Paper: PMC4808020 (part 2 of 2)
Gene lists read by software from the paper's tables and supplementary files (Rummagene). Names were converted to human gene symbols, whatever the organism studied; row order is not kept.

Column: oncotarget-07-0593-s004.xls-GBM_vs_NormalBrain_Down-Reg-GeneSymbol
Caption: showed 3521 genes that were de-regulated. Of these, 2118 were up-regulated, as given in **Supplementary Table S3**
Genes (1385): AACS AAK1 AASDHPPT ABCG4 ABHD10 ABHD14A ABHD6 ABLIM3 ABR ACACA ACO2 ACOT7 ACSBG1 ACSL6 ACTL6B ACTN2 ACTR10 ACTR1A ACTR3B ACVR1B ACYP1 ACYP2 ADAM23 ADAP1 ADARB1 ADARB2 ADCY1 ADCY2 ADD3 ADGRB2 ADGRB3 ADGRL1 ADGRL3 ADIRF ADRA2A AGAP1 AGPAT4 AGTPBP1 AHNAK2 AJAP1 AK5 AKAP11 AKAP5 AKAP6 AKR1C1 AKR1C2 AKR1C3 AKT3 AKTIP ALCAM ALDH1A1 ALDH2 ALDH5A1 ALDH6A1 ALDOC AMPH ANK2 ANK3 ANKH ANKRD34C ANKRD46 ANKS1B ANO3 ANXA11 ANXA3 ANXA7 AP1S1 AP2A2 AP2M1 AP3B2 AP3M2 APBA2 APLP1 APOD APOO APP ARF3 ARHGAP32 ARHGAP44 ARHGDIG ARHGEF17 ARHGEF4 ARHGEF9 ARL2 ARL8B ARNT2 ARPC5L ARPP19 ARPP21 ASB13 ASIC2 ASNS ASPA ASPHD1 ASRGL1 ASS1 ASTN1 ATMIN ATP13A2 ATP1A2 ATP1A3 ATP1B1 ATP2A2 ATP2B1 ATP2B2 ATP2B4 ATP2C1 ATP5F1C ATP5IF1 ATP5MJ ATP6V0A1 ATP6V0C ATP6V0D1 ATP6V0E2 ATP6V1A ATP6V1B2 ATP6V1C1 ATP6V1D ATP6V1E1 ATP6V1G2 ATP6V1H ATP8A1 ATP8A2 ATP9A ATRNL1 ATXN1 ATXN10 ATXN7L3B AUH AVPI1 B3GALT2 B3GAT1 B4GALT6 BAIAP2 BAIAP3 BASP1 BBLN BCAS1 BCL11A BCL11B BCL2L2 BDNF BEGAIN BEND5 BEX1 BEX3 BEX4 BIN1 BLCAP BLTP1 BMERB1 BNIP3 BRINP2 BSCL2 BSN BTBD3 BTBD8 C10orf88 C14orf132 C1D C1orf115 C1orf21 C1orf216 C2CD2L CA10 CA11 CA4 CABP1 CABYR CACNA1A CACNA1I CACNA2D2 CACNA2D3 CACNB1 CACNB2 CACNB3 CACNB4 CACNG2 CACNG3 CACYBP CADM3 CADPS2 CALB1 CALB2 CALM1 CALM3 CALY CAMK1D CAMK1G CAMK2A CAMK2B CAMK2G CAMK2N1 CAMK4 CAMKK2 CAMKV CAMSAP1 CAMSAP2 CAMTA1 CAMTA2 CAP2 CAPN3 CASD1 CBFA2T3 CBX6 CBX7 CCDC177 CCDC28A CCDC85B CCDC92 CCK CCKBR CCL4 CCNA1 CCP110 CCSER2 CD200 CD83 CDC40 CDC42BPB CDH10 CDH12 CDH13 CDH18 CDH22 CDH8 CDH9 CDK14 CDK17 CDK5 CDK5R1 CDK5R2 CDKN2D CDS1 CELF2 CELSR2 CELSR3 CEND1 CEP15 CEP170B CEP68 CERS6 CERT1 CHD5 CHGA CHGB CHL1 CHN1 CHN2 CHRDL1 CHRM3 CHST1 CHST15 CISD1 CIT CKB CLASP2 CLCN4 CLCN6 CLDN10 CLDND1 CLIP3 CLSTN1 CLSTN2 CLTB CMAS CNKSR2 CNNM1 CNP CNTN1 CNTN2 CNTN6 CNTNAP1 CNTNAP2 COBL COPS4 CORT COX7A1 COX7A2L CPE CPEB1 CPLX2 CPNE6 CREBL2 CRH CRHBP CRLF1 CRMP1 CRY2 CRYM CRYZL1 CSGALNACT1 CSRNP3 CSRP1 CSTF2T CTNNA2 CTNNBIP1 CTNND2 CUEDC2 CUL2 CUX2 CX3CL1 CXCL14 CYFIP2 CYP26B1 CYP46A1 CYRIA DAAM2 DAPK1 DCAF6 DCLK1 DCTN1 DCTN3 DDA1 DDAH1 DDHD2 DDN DDX24 DDX25 DEAF1 DENND4B DENND5B DGKB DGKI DGKZ DHCR24 DHRS9 DIO2 DIP2C DIPK1A DIRAS2 DIXDC1 DKK3 DLG2 DLG3 DLG4 DLGAP1 DLGAP2 DMTN DMXL2 DNAJA1 DNAJB14 DNAJC12 DNAJC6 DNAL4 DNM1 DNM1L DNM3 DOC2A DOCK3 DOCK9 DOP1A DPYSL4 DRD1 DSP DTX4 DUSP2 DUSP22 DUSP26 DUSP3 DUSP8 DYNC1H1 DYNC1I1 DYNC1LI1 DYNLL1 DYNLT3 DZIP3 ECHS1 ECPAS EEF1A2 EFHD1 EFHD2 EFNA3 EFNB3 EFR3A EGR3 EGR4 EHD3 EIF1B EIF4A2 EIF4ENIF1 EIPR1 ELAPOR1 ELAVL2 ELAVL4 ELMO1 ELOVL4 EMX2 ENC1 ENO2 ENPP2 ENPP4 ENSA ENTPD3 ENTPD4 ENTPD6 ENTREP2 EPB41L1 EPB41L3 EPCAM EPHA4 EPHA5 EPHB6 EPS15 ERBB4 ERC2 ETNPPL ETS2 EVI2A EVL FA2H FAAH FABP3 FABP6 FAIM2 FAM107A FAM131A FAM131B FAM13A FAM13B FAM149A FAM169A FAM171A1 FAM184A FAM20B FAM234B FAM50B FASN FBXL15 FBXL2 FBXO2 FBXO34 FBXO41 FBXO9 FBXW7 FDFT1 FEZF2 FGF12 FGF13 FGF14 FGF9 FGFR3 FHL2 FHOD3 FIG4 FKBP1B FKBP4 FLRT1 FLRT2 FLRT3 FOCAD FRMPD4 FRS3 FRY FSD1 FTO FUT9 FXYD1 FXYD6 FXYD7 G3BP2 GABARAPL1 GABBR1 GABBR2 GABRA1 GABRA2 GABRA3 GABRA4 GABRA5 GABRB1 GABRB3 GABRD GABRG2 GAD1 GAD2 GALNT14 GAS7 GCC2 GDAP1L1 GDE1 GDI1 GFOD1 GFRA2 GHITM GLRB GLRX2 GLS GLS2 GLUD1 GLUD2 GMFB GNAI1 GNAL GNAO1 GNAQ GNAZ GNB1 GNB5 GNG3 GOT1 GOT2 GPC5 GPD1L GPM6A GPR153 GPR17 GPR22 GPR6 GPR88 GPRASP1 GPRASP3 GPRC5B GRAMD1B GRB2 GREM2 GRIA1 GRIA2 GRIA3 GRIN1 GRIN2A GRK3 GRM1 GRM3 GRM5 GRM7 GSTA4 GSTM5 GUCY1A1 GUCY1B1 GUK1 H2AC25 HACD3 HAGH HARS1 HBB HBQ1 HCFC1R1 HDAC5 HDDC2 HDGFL3 HECTD4 HECW1 HERC1 HERC2 HIGD1A HIVEP2 HK1 HLF HMGCR HMGCS1 HMOX2 HOMER1 HOPX HPCA HPCAL1 HPCAL4 HPRT1 HS3ST2 HSD17B6 HSP90AB1 HSPA12A HSPA2 HSPA8 HSPB3 HSPH1 HTR1E HTR2A HTR2C ICAM5 IDH3A IDI1 IDS IFIT1 IL1RAPL1 INA INPP1 INPP4A INPP5A INPP5F INSIG1 IPCEF1 IQSEC1 IQSEC2 IQSEC3 ISCA1 ISCU ITFG1 ITPK1 ITPKA ITPR1 JPH3 KALRN KATNB1 KBTBD11 KCNA4 KCNAB1 KCNAB2 KCNB1 KCNC1 KCND3 KCNJ3 KCNJ4 KCNJ6 KCNK1 KCNK10 KCNK12 KCNK3 KCNMA1 KCNN1 KCNQ2 KCNS1 KCNV1 KHDRBS2 KIAA0232 KIAA0319 KIAA0513 KIAA0930 KIAA1549L KIF1A KIF1B KIF21B KIF3A KIF3C KIF5A KIF5C KIFAP3 KIFBP KIT KLC1 KLC2 KLHDC2 KLHDC3 KLHL2 KLHL26 KLHL3 KLK6 KLK7 KRAS KRT17 L1CAM LAMP5 LANCL1 LARGE1 LARP6 LCMT1 LDB2 LDB3 LDOC1 LETMD1 LGI1 LHPP LHX2 LHX6 LIG4 LIMCH1 LIN7B LMO3 LMO4 LMTK1 LPCAT4 LRP1B LRPPRC LRRC8B LRRTM2 LRRTM4 LUZP1 LY6E LY6H LYRM9 LZTFL1 MACIR MADCAM1 MADD MAG MAGEH1 MAL MAP1A MAP1B MAP2 MAP2K1 MAP2K4 MAP3K4 MAP3K9 MAP7 MAP7D1 MAPK1 MAPK10 MAPK3 MAPK6 MAPK8IP2 MAPK8IP3 MAPK9 MAPRE2 MAPRE3 MAPT MARK4 MAST1 MAST3 MAT2B MATK MATR3 MBNL2 MBOAT7 MBP MC4R MCF2 MCF2L MCTP1 MDH1 ME1 ME3 MEAF6 MEF2C MEGF9 MFSD6 MGLL MGST3 MICAL2 MICU1 MINDY3 MINK1 MLF2 MLLT11 MLLT3 MMD MNT MOAP1 MOB4 MOBP MOG MORF4L2 MPHOSPH8 MPP1 MPP2 MPPE1 MPRIP MRAS MRTFB MSMO1 MSRB2 MT1G MTCH1 MTMR6 MTMR9 MTUS2 MTX2 MXI1 MYCBP2 MYH10 MYO16 MYO5A MYOM2 MYRIP MYT1L MZT2A NAGPA NALF1 NAP1L2 NAP1L3 NAPA NAV3 NBEA NBL1 NCALD NCAM1 NCAN NCDN NCS1 NDEL1 NDN NDRG2 NDRG3 NDRG4 NDST3 NDUFA5 NDUFA8 NDUFAB1 NDUFB8 NEBL NECAB2 NECAP1 NEDD4L NEFH NEFL NEFM NELL1 NELL2 NET1 NEUROD6 NGRN NINJ2 NIPSNAP3B NISCH NKRF NLK NME5 NMNAT2 NNAT NOL4 NOLC1 NOS1AP NPTN NPTX1 NPTX2 NPTXR NPY NPY1R NR1D2 NR3C2 NR4A2 NRGN NRIP3 NRN1 NRXN1 NRXN2 NRXN3 NSF NSG1 NSG2 NSMF NT5DC3 NTM NTRK2 NTRK3 NTSR2 NUAK1 NUDT11 OAT OCA2 OGA OGDHL OLFM1 OMG OPA1 OPCML OPTN OSBPL1A OTUB1 OXCT1 OXR1 P2RX5 P4HTM PAFAH1B1 PAIP1 PAIP2B PAK1 PAK3 PAK5 PAK6 PALM PAQR6 PARD6A PARM1 PARP2 PCDH8 PCDH9 PCLO PCMT1 PCP4 PCSK1 PCSK1N PCSK2 PDE1A PDE2A PDE8B PDHA1 PDP1 PDPK1 PDXK PDYN PDZRN4 PEA15 PEBP1 PEG10 PEG3 PENK PER2 PEX11B PEX5L PFDN2 PFKM PFKP PFN2 PGAM1 PGAP4 PGBD5 PGRMC1 PGRMC2 PHACTR1 PHLPP2 PHYHIP PI4KA PID1 PIGZ PIK3CB PIK3R1 PIN1 PINK1 PIP4K2A PIP4K2B PIP4K2C PIP5K1B PIP5K1C PITPNA PITPNB PITRM1 PJA1 PJA2 PKIA PKP4 PLA2G4C PLCB1 PLCL1 PLCL2 PLD3 PLEKHA1 PLEKHB1 PLEKHB2 PLK2 PLLP PLP1 PLPPR1 PLPPR4 PLXNA1 PNMA1 PNMA2 PNMA8A PNOC POPDC3 PPA1 PPEF1 PPFIA2 PPFIA4 PPIP5K1 PPL PPM1H PPME1 PPP1R12B PPP1R13B PPP1R16B PPP1R17 PPP1R1A PPP1R3C PPP1R7 PPP1R9A PPP2CA PPP2R1A PPP2R2B PPP2R5B PPP3CA PPP3CB PPP3R1 PRDM2 PREPL PRKACB PRKAR1A PRKAR1B PRKAR2B PRKCB PRKCQ PRKCZ PRMT8 PRNP PRPH2 PRRG1 PRSS3 PSD3 PSMD1 PTBP2 PTGDS PTGES2 PTH2R PTK2B PTPN4 PTPRD PTPRK PTPRM PTPRN PTPRN2 PTPRO PTPRR PTPRT PURA PVALB PYGM QDPR R3HDM1 R3HDM2 RAB11FIP2 RAB11FIP5 RAB15 RAB26 RAB2A RAB33A RAB3A RAB3B RAB3GAP1 RAB40B RAB6A RAB6B RABGAP1L RALGAPA1 RALGPS1 RALYL RANBP6 RANGAP1 RAP1GAP RAP1GAP2 RAP1GDS1 RAP2A RAPGEF2 RAPGEF4 RAPGEF5 RAPGEFL1 RASA1 RASAL1 RASGRP1 RASL10A RASL11B RB1CC1 RBFOX1 RBFOX2 RBP4 RCAN2 REEP1 REEP5 RELN REPS2 RETREG1 RETREG2 RFK RFPL2 RGL1 RGS20 RGS4 RGS7 RHOBTB2 RHOT1 RIMBP2 RIMS1 RIMS2 RIMS3 RIPOR2 RIT2 RLIG1 RNASE1 RND1 RNF103 RNF11 RNF128 RNF144A RNF146 RNF187 RNF208 RNF220 RNF41 RNF6 RNFT2 ROGDI RPH3A RPRD1A RPRM RPS6KA2 RPS6KA4 RPS6KA5 RRAGA RTF1 RTL8C RTN1 RTN2 RTN3 RTN4 RUFY3 RUNDC3A RUNDC3B RUNX1T1 RUSC1 RUSC2 RYBP RYR2 S100A1 SATB1 SC5D SCAI SCAMP1 SCAMP5 SCD SCG2 SCG3 SCG5 SCN2A SCN3A SCN3B SCN8A SEC14L5 SEC61A2 SECISBP2L SEH1L SELENBP1 SELENOW SEMA4A SEMA4D SEMA4F SEPTIN4 SEPTIN6 SERINC1 SERINC3 SERPINF1 SERPINI1 SEZ6L2 SFXN3 SGSM2 SH3BP5 SH3GL2 SH3GL3 SH3GLB2 SHANK2 SHC3 SHISAL1 SHOC2 SHTN1 SIDT1 SIK3 SIRPA SLC12A5 SLC17A6 SLC17A7 SLC1A1 SLC1A2 SLC1A4 SLC1A6 SLC24A2 SLC25A12 SLC25A14 SLC25A22 SLC25A23 SLC25A28 SLC25A4 SLC25A44 SLC27A2 SLC2A6 SLC30A3 SLC30A9 SLC38A1 SLC41A3 SLC4A1AP SLC66A2 SLC6A1 SLC6A15 SLC8A2 SLC9A6 SLIT1 SLIT2 SLIT3 SLITRK2 SLITRK5 SMAD7 SMARCD3 SMPX SMYD2 SNAP25 SNAP91 SNAPC5 SNCA SNCB SNCG SNN SNPH SNTG1 SNU13 SNX10 SOBP SOD1 SORBS2 SORCS3 SORL1 SOSTDC1 SOX10 SPATA2 SPIN1 SPINT2 SPOCK1 SPOCK2 SPOCK3 SPRYD7 SPTAN1 SPTBN1 SPTBN2 SRD5A1 SREBF2 SRGAP3 SRPK2 SSBP3 SST SSTR2 SSX2IP ST18 ST6GALNAC5 ST8SIA3 STAM STAT4 STAU2 STK39 STMN1 STMN2 STMN4 STOML1 STS STUB1 STUM STX1A STX7 STXBP1 STXBP5L STXBP6 STYK1 SUCLA2 SULT1A1 SULT4A1 SUMO3 SUSD4 SV2A SV2B SV2C SYBU SYN1 SYN2 SYN3 SYNDIG1 SYNE1 SYNGR1 SYNGR3 SYNJ1 SYNJ2 SYP SYT1 SYT13 SYT17 SYT5 TAC1 TAC3 TACC1 TACC2 TAGLN3 TBC1D30 TBC1D9 TBPL1 TBR1 TCEA2 TCEAL1 TCEAL2 TCF25 TCP1 TERF2 TERF2IP TESC TF TFPT THRA THTPA THY1 TIAM1 TIMM17A TIMM23 TLE5 TLN2 TM2D3 TMCC2 TMEFF1 TMEM14A TMEM151B TMEM160 TMEM183A TMEM242 TMEM268 TMEM35A TMEM59L TMEM70 TMX4 TNNI3K TNNT1 TOGARAM1 TOLLIP TOMM20 TOMM70 TPD52 TPD52L1 TPPP TRHDE TRIM2 TRIM23 TRIM36 TRIM37 TRIM44 TRIM8 TSC1 TSC22D1 TSPAN13 TSPAN5 TSPAN7 TSPOAP1 TSPYL1 TSPYL2 TSPYL4 TSPYL5 TSR2 TTBK2 TTC3 TTC9 TTLL7 TUBA4A TUBB2A TUBB3 TUBB4B TUBG2 TUBGCP4 TULP4 TUSC3 TYRO3 TYRP1 UBE2B UBE2M UBE2V2 UBQLN2 UCHL1 UGP2 UGT8 ULK2 UNC13A UPF2 UQCRB UQCRFS1 UROS USP11 USP12 USP25 USP46 VAMP1 VAMP2 VCPKMT VDAC1 VDAC2 VDAC3 VIP VIPR1 VPS26A VSNL1 VTI1B WAC WASF1 WASF3 WBP2 WDR37 WDR47 WDR7 WFDC1 WFDC2 WIF1 WNT10B WSB2 WWC1 XK XYLT1 YARS1 YPEL1 YPEL5 YWHAB YWHAH YWHAZ ZBTB18 ZC2HC1A ZDHHC14 ZFAND1 ZFPM2 ZFYVE21 ZMAT4 ZMIZ2 ZMYND11 ZNF248 ZNF365 ZNF529 ZNF536 ZNF804A ZNF91 ZSCAN18

Column: oncotarget-07-0593-s005.xls-Gene_Candidates-Number_of_up-regulated_genes_compared_to_normal_human_astrocytes_or_normal_brain_tissue
Caption: was up-regulated in U373 cells (although not in U87-MG cells), when compared to NHAs (**Supplementary Table S4**)
Genes (31): CA9 CD58 CD9 CHCHD3 CHIC2 CRYAB CTDNEP1 EDNRB EMP1 ESPL1 GPSM2 HILPDA HLA-B HLA-DRA HMOX1 IL13RA2 LAMP2 LYPLA1 LYSET MELK PLP2 PMP22 PTPRZ1 RAB5IF RRM2 SGCE SLC6A8 SYPL1 TFRC TMEM158 TMEM255A
